Paper: PMC11637728
Gene lists read by software from the paper's tables and supplementary files (Rummagene). Names were converted to human gene symbols, whatever the organism studied; row order is not kept.

Column: BJH-205-2321-s001.docx-2-Gene
Genes (5): ATM, KLHL4, MED12L, TP53, XPO1

Column: BJH-205-2321-s001.docx-3-Gene
Genes (15): ANKRD36, FANCM, IL12RB1, MSH6, OSGIN1, PCDHGA6, PCDHGA7, PMM2, PRRC2C, SCN4A, STARD9, VN1R2, VWA5A, WFS1, ZNF469
